Source: Rummagene, which extracts columns of genes from supplementary tables. Genes are given as human symbols even where the study used another organism, and not in the table's order.

Genes (1567): RUNX3, PDE4B, BACH2, DNAJB1, SND1, RPS13, SGMS1, NEDD9, CXCR4, JAZF1, GGA2, CNOT1, STRN3, H2AC11, RPL8, H2BC9, MALT1, FOXJ3, ANP32E, CKAP5, SNRPD2, PELI1, PPP6R3, FLI1, PTTG1, ZHX2, WDR33, HLA-DRB1, MTREX, FNIP1, TMTC2, FOSL2, PSMB3, LRRC8D, UQCR11, UBE2W, UGP2, CFL1, RPL24, HSP90AB1, ITPR2, PTPN22, SCFD1, SIK2, UMAD1, RPS3A, ARK2N, MT2A, THEMIS, H3C8, CENPU, SLFN12L, RPL31, COX6B1, CRIM1, YBX3, BCAS3, MAD2L1, RBM33, EEF1B2, ZC3H12A, GCNA, TYROBP, SNX25, GNAL, PGAP1, TUBA4A, DDX10, PPP1R12A, MAP3K2, HNRNPA1, CHMP1B, ZNRF2, NKG7, ITGAV, MAP2K4, CST7, HSPE1, EEF1G, RPL3, UBE3C, EIF1, CD37, PPDPF, UBR5, H4C4, H1-5, TMPO, NCALD, KIF22, NUSAP1, CDK2AP2, CDK6, ICOS, MELK, DUT, SOS1, SMC5, BTBD9, TCF12, GMFG, RGS1, VAV3, STAT5B, SQSTM1, FAM111B, UTRN, SOD1, FIP1L1, MT1E, RHOH, CKLF, STAG2, ATP2B1, RPL22, AHCYL2, FOXO3, RPL36AL, GLUL, SLC38A1, FBXW11, SMG1, GNAI2, MZT2B, ABI1, TIGIT, ARB2A, FTL, RANBP1, EPC2, FAF1, UQCRH, H1-4, RPS6KA5, SLC9A9, PPP1CB, SKI, COXFA4, HCST, SERTAD1, GZMB, AKT3, SRSF2, GOLGA4, CCNT2, CENPE, NR4A2, RACK1, B2M, ZFC3H1, ZNF831, HLA-DMA, EML4, AHI1, TLE4, BBLN, H3C3, DMTF1, ACTG1, CRYBG1, TSC22D2, H4C6, UBR3, KLF3, RBM20, RB1, TMEM181, SLA2, TBC1D22A, HELLS, ATXN7, TUBA1A, CD28, AGTPBP1, CMIP, CDKAL1, GPATCH8, PRC1, NCAPG2, ATAD5, SETD2, HLA-B, CHD2, TMEM123, XPR1, CENPP, EDF1, UBE2K, FOS, CLIC1, COX5B, GMDS, HLA-DQA1, MCM4, SLC25A5, IL7R, CD99, SYNE1, MBNL2, LIMD2, GALNT11, OXCT1, CRIP1, SEC24B, CAMKMT, ZNF451, CEBPB, CUL1, KSR1, RNF115, MCM3, ZFP36, LIG1, PCNX2, MYBL2, RYR2, TCP11L2, RBM3, RPS15, CFAP20, PRKCA, SNRPG, COG5, AGAP1, AQR, SMAD2, RPL22L1, SUCLG2, SSBP2, DLGAP1, ITSN2, CD3E, ATP6V0C, FCRL3, ELL2, RICTOR, SOCS1, ANKIB1, LMTK2, F5, ARID1B, PTPRJ, CEMIP2, ZCCHC7, DUSP1, FOXK2, ANKHD1, UST, RPS28, MAF, TMEM245, EIF3K, SSR4, ORAI1, DUSP16, HLA-DQB1, BCR, UBE2T, H1-3, DNAJA1, CTSW, AP3M2, STAT4, RPS24, GZMH, LAG3, SAMSN1, PNRC1, CLASP1, ANTXR2, MARCHF6, AGFG1, SNRK, FAM107B, CENPM, CD58, CD200R1, CNBP, RTKN2, PIK3AP1, NDFIP2, ISG15, SSH2, VCAM1, SIPA1L1, UBB, SUSD6, INPP4B, RPL26, ARL6IP1, UBE2E3, NRF1, ELAPOR2, EEF2, CHCHD2, PLK3, RFTN1, COP1, SLC2A3, ZNF638, CORO1A, KRTCAP2, RALGAPA2, SYTL3, NIBAN1, FAM222B, PRR13, CCDC93, RPL35A, TTC39C, FAM53B, DOCK8, ELOB, ATP6V1G1, PPP1R12B, JUNB, NCR3, ALYREF, CCDC138, SNU13, KIAA0825, HLA-DQA2, LDHB, NDUFB1, HMGN2, SMAD3, ZNF367, MAPK14, NUDT1, H2AC16, OST4, IGFLR1, PPP2R3A, TPI1, RRM2, RAPGEF2, GLS, BRAF, SLAIN1, RPRD2, ATAD2B, CCNH, FLNA, NOP58, BABAM2, HNRNPC, AP3B1, ZSWIM6, SNX29, TNFSF9, ANKRD44, DUSP4, ARHGEF7, BMAL1, ALOX5AP, RNF125, COX8A, CDC14A, PIK3C3, ANXA1, CD48, ACSF3, HIGD2A, TOPBP1, TRAPPC10, UQCRB, PCNA, PEBP1, RABGAP1L, PKN2, RPL18A, SDK1, BTG2, INPP5D, PIK3R1, DRAP1, KIF13B, TRIR, GSK3B, LAPTM5, MACF1, GLRX, RPL23, ENC1, ARIH1, AHNAK, H2AX, MTMR8, HOMER1, UBR4, KIF23, ADTRP, EEF1A1, ZNF683, GAN, NACA, PGAM1, HTATIP2, UHRF2, RPL29, TMEM65, RPS6KA3, RPL36, LPIN2, TAMALIN, TBC1D15, RPL15, PLCL2, IGF2R, CEP128, KIAA0319L, NCOA2, ERO1B, CDT1, DENND4A, FBXO34, NAP1L4, CNN2, MCPH1, MANBA, AGPAT4, ADGRG1, BANP, KLRC2, UBA52, ASCC3, SESN3, TSHZ2, SLC25A6, IER2, ARHGAP10, GBE1, ITGA4, LRBA, CNST, PARP14, H3-3B, HNRNPLL, DNAJC3, NCAPH, EFNA5, H4C3, USP9X, SMYD3, SFSWAP, HLA-E, ZNF407, RASSF3, SMC1A, RGPD2, FXYD2, ZCCHC2, DDX39A, CDK13, ABHD6, PKMYT1, WARS2, KLF6, SEC61G, PTMS, DDX3X, MEF2A, ZBTB20, STMN1, OASL, DTHD1, MCM2, CD55, P2RY8, ATP5MF, RPS14, CDYL, NETO2, DYM, TP53BP2, COX7A2, CARHSP1, TOMM6, ELMO1, ARHGDIB, STT3B, TAF10, ISCU, MON2, PTPN1, IKZF2, PUM1, TRIM33, ARID2, LDLRAD4, SMIM43, CMTM8, HNRNPA2B1, ITM2A, CCNI, ROMO1, GIMAP7, RSRC1, RPL12, TMEM117, S100A4, RPS11, TRMT112, TMEM39A, ANKRD28, CD7, H3-3A, ENPP2, NCOA1, ZEB1, FYN, MAP4K4, GNA12, LAT, HINT1, DEK, NABP1, KLF12, EPB41, DHFR, RAD21, ZNF292, PSME2, CRY1, DNMT1, MCUB, TNRC6A, ST8SIA4, RPS25, GPX4, PABPC1, CMC1, ATP5MC3, TMEM135, SSR2, NSMCE3, H3C10, PLAC8, SP140, ITM2B, GLIPR1, ZWINT, NFATC2, PPP1R16B, KIF15, PIK3IP1, XYLT1, CDK1, RNF213, KLHL2, FBXL17, USP9Y, LSP1, PRKX, CBLB, SMC2, RPS26, CD44, RBPJ, CXCL13, BRCA1, HYCC2, NAMPT, KLRK1, ZMYM2, CDCA8, NEK7, UBE2C, ATP5MC2, TOP2A, EMP3, SNAP47, RPL23A, ANP32B, KLRG1, CLEC2D, IFITM1, ABI3, ABTB2, TUBB4B, BACH1, PPP1R2, MARCHF3, CCDC141, WDR20, APOBEC3G, TMEM161B, ELOVL5, CDCA5, AVL9, SAMHD1, R3HCC1L, KLF2, UBASH3B, RPL35, PEX14, RPS8, NR4A3, TLK2, MFSD6, ATF7IP, SOS2, TLE5, CATSPERB, FBXW7, GTF2F2, HS2ST1, PTBP2, WNK1, ATP8B4, PPM1B, HSPA8, ASPM, PTPRM, PARP8, SLC4A7, PPM1L, DTL, UBC, F2R, CPEB2, ICAM3, GALNT1, RUNX1, SKAP1, CAMK4, HNRNPA0, PPIB, RPSA, TBC1D5, MBTD1, CTSC, TNF, TNRC6C, N4BP1, VIM, EEF1D, RPL5, ACTB, ALDOA, SPATS2L, SLCO3A1, CYTH1, SMCHD1, IL21R, VTI1A, FEN1, BRD10, MED13L, ARPC3, ASH1L, GSTP1, ARHGDIA, RFX3, GABPB1, CMSS1, LEMD3, DDHD1, IKZF1, TAF4B, RNF19A, MT1X, WDR83OS, PARK7, STAT3, TGFB1, OXNAD1, CALM3, ENTPD1, YES1, CHIC2, CUL3, SMURF2, ANKRD11, ATG7, RASGRP1, MCM7, KDM5A, FAR1, PUM2, NCK2, MYO1D, TCF7, BHLHE40, MAP3K5, CYCS, RPS7, TPT1, PAM, MBD5, PBX4, CREBBP, TIAM1, PPP1R13B, PPIA, TNFRSF4, HERPUD1, STAG1, FOXP3, FER, ATP6V0E1, ENO1, SSRP1, RPL37, LUC7L2, MTSS1, PKM, CD40LG, ZEB2, H2AZ2, H2AC12, MGAT5, RPLP1, FTO, CLU, RAPGEF6, SLC1A4, ATP5IF1, OAZ1, RCOR1, FOSB, SMC3, TNFRSF18, SNX9, SUPT16H, RDH10, XCL2, CD69, TNRC6B, WWC3, PCBP3, SBDS, TBC1D4, ITPR1, NSMCE2, PCNX1, KLRC3, UBR2, CREM, SYTL2, BRD1, RPS27L, BTRC, SRPK2, ATP11B, PIK3R5, GAPDH, SF3B5, TYMS, PSMA7, PLEKHA2, MAZ, IL32, ATP5MG, TAFA1, ANKRD12, UTY, SLC25A26, SELENOK, CEP83, ISG20, TUBA1B, RASA3, PRKCE, BACC1, PDE3B, GZMA, MAN1A2, HIBCH, PRIM2, TNIK, GPSM3, TUBB, WHRN, LY6E, HNRNPH1, BORCS5, VPS53, STK17A, TNIP3, RALGAPA1, SCLT1, RPL7, PLAAT4, MVB12B, RPS29, RPL14, KMT2E, TRPC4AP, OTULIN, CCR7, TLK1, CAB39, NF1, WAC, YTHDC2, RAN, CKAP2L, GPCPD1, NDUFB2, GUK1, SMG6, BANF1, SNRPB, JUN, RPL7A, DOCK10, ETV6, HNRNPD, DYNLL1, PRORP, CDYL2, ATP8A1, CEP85L, ATXN1, RPL37A, GSTK1, GNG5, CELF2, USP48, ZDHHC14, H1-10, LITAF, ZNRF1, RIPOR2, AFF3, CHST11, ATP5MK, ARAP2, TTLL5, RPL10A, BLTP1, RPL13A, PIAS1, FAM117A, PPHLN1, MAN1A1, POLR2L, SAMD12, ABRACL, UBE2L6, C1orf21, RAC2, RPS16, SCAPER, TNFAIP8, KIFC1, NDUFA1, ATP5F1E, ITGAE, NELL2, CIB1, BRWD1, AFG2A, NSD2, ARFGEF1, CTLA4, MSN, SPTBN1, UBL5, RPL13, ITGB2, NPM1, IP6K1, ATG5, WWOX, SRRT, RPL39, RALA, LYST, CERT1, CCL4, RPL38, TSC22D3, UVRAG, S100A10, GRK5, COX7C, HIVEP1, RORA, CALR, ABCC1, PLCL1, PECAM1, NUP98, ITGA1, RAPGEF1, TRIP12, CSNK1G1, SEC61B, TAGLN2, BRIP1, LRCH3, ADAMTS17, ESYT2, CD81, SCML4, MKI67, UBALD2, KCNQ5, LCOR, CD96, ANKRD17, DOCK2, H2AC17, HLA-DPA1, MAN2A1, RBM6, ANKS1A, LGALS1, ZFYVE28, HERC1, CD8B, BIRC6, MACROH2A1, PSMD14, MLLT3, ST8SIA1, H3C7, CDC42SE2, RPS27A, TP63, PPP3CA, AGO2, RAD51B, PPP1R15A, XPO4, HSP90AA1, S100A6, TMEM258, BTAF1, ATP2B4, PFDN5, RPS5, FAM177A1, NUCKS1, CD27, ASXL2, PHF21A, SERF2, APLP2, ATOSA, PSPC1, PHACTR2, JARID2, PLP2, PELI2, AGO3, DUSP5, LRRC8C, EXOC6B, NUP214, UBR1, TENT2, LRCH1, EEIG2, RBMS1, PLCXD2, PAN3, NR3C1, TC2N, CASK, KDM6A, CD3D, MCM5, BTBD10, PLCG2, TRAT1, BTF3, NDUFS5, PICALM, TGFBR3, NPIPB4, UQCRQ, JTB, ENOSF1, QKI, ITCH, PPP1CA, TRA2A, DIP2B, RNF38, PSMD1, CORO7, LARP4B, GNLY, ECPAS, NUMB, USP25, KMT2C, MAP4K3, LMNB1, SFMBT2, CD8A, SNX13, TOGARAM1, XRN1, TMA7, CAMK1D, RPS27, ID2, CCNY, YPEL5, FRYL, IFITM2, MCL1, FUT8, SPAG9, CUTA, HMGB1, RAB28, FOXP1, ATP11C, CEP55, RNGTT, EPHA4, ANKRD36C, PPP2R5E, VMP1, CKS1B, CERS6, MRPL1, CDR2, PHF20, SAT1, NFKB1, RPS23, CDK17, COMMD10, ABLIM1, HNRNPAB, AOPEP, USP34, RPL34, ATP5F1D, MNAT1, APBA2, NFAT5, H3C2, FNBP1, LEPROTL1, MYL12B, RPL4, ASCL1, MYO5A, UBL3, ITPKB, TAX1BP1, SPATA13, ETS1, PITPNC1, KIF11, GBF1, NFKBIA, ANKH, FAM3C, MYL6, SLC12A2, PTMA, ZFAND3, UBAP2, JPT1, PPP2R2A, ABTB3, CD52, METRNL, HLA-C, GPR137B, MKLN1, PCGF5, SLMAP, MAPK1, MBP, TXNDC11, PRKCQ, PTPRCAP, RPL9, PREX1, DDIT4, DUSP2, FOXO1, DGKH, IQGAP2, RAD51AP1, WDR7, CSNK1G3, CYBA, HMGB2, FAM110B, DIAPH2, NCAPD2, ASF1B, SIDT1, EMB, DNAJC9, CCDC91, AKAP13, CEP120, IFNG, HDAC4, JMJD1C, PDE4D, SGPP2, ATF6, NDUFB8, NEK1, CD38, JAK1, MED13, PLCB1, RPL27A, H3C4, KLRF1, FKBP5, ARPC5, SKIL, RPL36A, PDCD4, LDHA, MCOLN2, RERE, SPOCK2, RPLP0, IVNS1ABP, TP53INP1, XCL1, CNOT2, MSI2, RALGAPB, ZDBF2, RPL19, PREP, GATAD2B, SMURF1, TK1, AKNA, IMMP2L, NFATC3, SOX5, CNOT6L, ATP2A2, ANK3, EIF4A1, DYRK1A, EZH2, SAE1, TRAF3, FAAH2, TMEM131L, CLSPN, RPS12, IL12RB2, RPL10, ARF6, YBX1, PDE8A, CITED2, RPS2, WDR70, CENPF, CD82, ZNF148, TNFRSF9, EGR1, SMARCA2, TBL1XR1, ARL4C, GZMK, GPRIN3, RASA2, PPP2R5A, APRT, CAMK2D, BICDL1, RANBP9, ABAT, TAOK1, SLC25A3, RPL28, RPL11, PHLPP1, LAX1, TMEM106C, PSME4, PTGER4, FRS2, GAS7, USP24, GFOD1, ASAP1, CCNG2, FLNB, REV3L, ICA1, BIRC5, UQCR10, KNL1, DRAM1, IRAG2, C12orf57, ITK, TPX2, RPL41, NDUFB11, HUWE1, PIK3CA, ZNF644, PRF1, BATF, SYNGR2, TOX, MRTFA, OSBPL8, UBE2S, NCAPD3, GABARAP, ATP5ME, GPHN, AP1G1, FNDC3A, USP1, H2AC20, ATXN10, SAP18, CCL4L2, RGCC, RRM1, SLC39A8, PPP2R5C, TMSB4X, PAFAH1B1, STAM, DUSP10, CD6, SETBP1, CHD6, SORL1, GSPT1, MCTP1, RPS20, TET2, PHF21B, TAB2, RPL27, ARL15, EIF4G3, FARS2, MYL12A, KIF21A, SRGAP2C, SEC14L1, DENND1A, EXT1, PIK3C2A, YWHAB, COX4I1, MCTP2, KDM4C, ARHGAP26, BCL2, RPS9, NUF2, HLA-DRB5, UHRF1, TANK, PSMB9, CD247, H2AC21, INTS6L, CTNNB1, LCORL, HOPX, KLRB1, CCR8, SMDT1, TSHZ1, SRGN, CCR6, MED27, TTC17, KLRD1, RPL17, HPGD, MCU, DIAPH3, ZFP36L2, H2AC13, KLRC4, IARS1, AUTS2, NIPBL, LPP, NDUFA3, SMAP1, CENPN, MAML2, JUND, LMBR1, C19orf53, PTPN4, APBB1IP, SNRNP25, ZFP36L1, ADK, TSC22D1, BTG3, USP3, FTH1, PCBP1, SCAF11, TMSB10, ZFAND6, KAT6B, TBL1X, RPL30, ARLN, TXNIP, FNDC3B, INTS6, DPYD, HELZ, ELP4, ZC3HAV1, MIF, ATF2, ADGRE5, COX7B, CBX3, ATXN2, CCL5, HMBOX1, CCL3, ATAD2, DHRSX, HECA, ERC1, H2AC14, TRAPPC9, KDM2B, HLA-DPB1, ATRX, GLCCI1, GZMM, RPS18, COX6C, DLG1, PET100, FBXO11, SMC4, RPL32, PDS5A, CADM1, TUT4, SPIDR, GOLGB1, EPSTI1, DNAJC1, IFNGR1, ARPC1B, EIF3F, RORB, LAYN, NR3C2, TASOR2, S100A11, PDE7A, ARID4B, SCFD2, FAM184A, DAZAP2, HECTD1, AUH, NLK, FBXO5, REL, RABGAP1, ATXN7L1, ARHGAP15, SYNE2, SP3, TOMM7, TRPM7, VPS13B, LTB, CDC73, PRDM2, SUPT3H, ANXA5, PSME1, H1-2, MAPK8, QTMAN, GRAMD1B, TBC1D2B, PGK1, SPPL3, CALM1, PBXIP1, TPP2, CXCR6, CARD16, COMMD6, RPL18, SARAF, MYADM, GPR183, CD74, MTMR3, ARID5B, MBNL1, PDCD1, HAVCR2, RPS21, AOAH, CORO1B, TGFBR2, COX6A1, ARHGEF3, OPA1, COTL1, CHPT1, BTG1, WDR59, SUCO, SERPINB9, KAT6A, MARK3, EPC1, RIC1, LRRFIP1, EIF2AK3, RPS4Y1, PDS5B, NOP53, GIGYF2, RPS15A, TMEM131, ZC3H12C, WRN, NDUFA11, H2AZ1, HLA-DRA, MAST4, HNRNPA3, RUNX2, PRKCH, FXYD5, SFMBT1, TTN, S1PR5, CALM2, HECTD4, SRP14, LMNA, ADAM10, FCGR3A, NCAPG, PAG1, ZC3H12D, SH3BGRL3, TAF2, PMAIP1, CYRIB, PARP4, PBX3, OSBPL3, CCSER2, HIVEP2, IFITM3, SELL, RPS6, H4C8, ATP9B, RAB12, STK4, SERP1, ATP6V1H, USP12, NDUFA13, CBX5, AREG, ERBIN, FABP5, NAB1, RPS17, DPP8, AMBRA1, CHST12, CNOT4, ALCAM, FAU, GNAO1, SPCS1, SAMD4A, DOCK9, NBAS, KANSL1, SCAF8, SERINC5, USP47, RPLP2, RPS3, PRDM1, DBI, RB1CC1, KIR3DL2, EXOC4, FBXL20, RPS19, ATF3, AFF1, CRTAM, RPS4X, EHMT1, PIP4K2A, GNG2, TAF3, TSPYL2, SUMO2, SIK3, ACBD6, PHF20L1, CELF1, IPCEF1, USP15, XPO6, TOX2, RBM8A, PRDX1, ELF2, RAB27A, GK, PCLAF, HLA-A, PRKCB, FANCI, CLASP2, TAGAP, FOXN3, MPP7, PRR5L, BCL11B, CCNA2, ZNF331, DAAM1, ST3GAL1, HIPK1, TNKS, RYBP, RAB3GAP2, MTR, PTPRC, RPL21, NCOA3, NPIPB5, PFN1, MAPRE2, TRPS1, RNASEK, CD2, OGT, ANKRD13C, CYLD, ERN1, MAFF, CARD11, RPL6
Column: JEM_20232094_TableS2.xlsx-coh4_84_log10fc_25_min_pct_0_1-Unnamed_0; JEM_20232094_TableS2.xlsx-coh4_84_log10fc_25_min_pct_0_1-gene

Genes (389): FOXP1, PTPN6, CTLA4, H1-5, CD28, IKZF2, FKBP5, TNIK, CCL5, UHRF1, CCR7, ARID5B, DYRK1A, PTMS, MYBL2, LEF1, PELI1, TUBA4A, FOXM1, LRBA, ZEB1, RYR2, HMGN2, DUSP4, THEMIS, AIF1, LIG1, SIK3, S100A10, JARID2, RORA, NUSAP1, KIF15, IL2RA, TNFRSF9, SMCHD1, FBXO11, ITM2C, FOXP3, CENPM, CKAP2L, CEMIP2, DUT, AREG, IFITM1, CDKN1A, PPP2R5C, DTYMK, DTHD1, TOX, CDC14A, HLA-DRB1, PCNX1, TBC1D4, TIAM1, PKMYT1, PTPN22, ACTB, BICDL1, ARL15, HIVEP2, NCAPG, ATXN1, MCM4, CLSPN, HOPX, H4C3, RFX3, CREM, EZH2, TUBA1B, H2AC16, KLF12, MCM2, DNAJC9, GLIPR1, KLF2, RTKN2, CCNB2, CD55, ARHGAP15, CH25H, HLA-DQA1, ATP2B1, FANCI, MAGEH1, NIBAN1, ANK3, LMNB1, METRNL, CENPE, ICOS, ANP32E, ZEB2, HSPA1A, ARHGAP26, FEN1, STAT4, MAD2L1, TNFSF8, H3C4, DDX39A, SMC4, FABP5, ZSWIM6, CENPU, LHFPL6, BRCA1, CELF2, NSD2, RABGAP1L, NR4A2, GZMB, H2AZ1, ZBTB20, CCNA2, HLA-DPA1, H2AC12, FAM107B, MYADM, HMGB1, CCNH, VAV3, PGM2L1, KIF13B, SMARCA2, FAM177A1, H1-4, TMPO, NUCKS1, DLGAP1, XCL1, BIRC5, PRF1, COTL1, PKM, NUDT1, TNFRSF4, TGFB1, LAG3, RUNX3, DENND4A, SNRPB, MKI67, PTGER4, CDK1, CD74, ELL2, NCAPD2, CDK17, MAN2A1, CHST11, MBNL1, ABLIM1, CTSW, FOSB, TMEM106C, S100A4, ESYT2, GPR183, USP1, SNX9, GAPDH, DIAPH3, FTH1, ZFP36L2, PARP8, MCM5, CAMK1D, CDKN3, ZWINT, UBE2T, ARPC5, YBX3, ELMO1, FYN, XCL2, EML4, SIPA1L1, ANP32B, SPOCK2, UCP2, CHN1, BTBD9, OASL, RRM1, AOAH, PPIA, TNFRSF18, COX8A, UBE2C, PRKCA, JUN, MATK, PCNA, VPS13B, SLC9A9, MCM3, SYTL3, TIGIT, CBLB, ASF1B, DHFR, GZMH, PNRC1, CD63, RBPJ, MSI2, CDCA5, FAAH2, DNMT1, TTN, NR4A3, MACROH2A1, CD27, GINS2, BACH2, CRTAM, PDE7A, CARD16, LDLRAD4, ITK, TOP2A, NR4A1, MCM7, KLRC1, CENPF, KIFC1, CNOT6L, ALYREF, PITPNC1, CCL4, TXNIP, DUSP2, CDKAL1, GLS, CCL4L2, PTPN13, LYST, CENPP, RALGAPA1, ATAD2, LTB, EGR1, CLEC2B, VCAM1, GPCPD1, CD40LG, IL12RB2, CYTH1, CD8A, PPP1R16B, H2AC11, SESN1, MAL, TNFSF9, BTG1, IL7R, PDE3B, NELL2, CD69, TPX2, ANXA5, PIK3R1, GZMK, ASPM, H1-2, TSPYL2, EXOC4, GRK5, PLCG2, CD7, PIK3AP1, FOS, NCALD, PGAM1, KIF22, STMN1, TOB1, INPP4B, YPEL5, KLRC3, KDM6A, ADGRE5, TRPS1, CALM3, CASS4, PLIN2, ICA1, KIF11, KLRC2, NMB, CCL3, RGS2, RAD21, H1-3, TP53INP1, IL6ST, RPS27, JMJD1C, PHACTR2, TOX2, TPI1, H2AZ2, SERPINB9, DEK, ATAD5, PGAP1, KIF23, KLRK1, ATF3, LSM4, CDCA8, OSBPL8, RANBP1, HELLS, ZFP36, PCLAF, SERINC5, KNL1, SRRT, KIR3DL2, RNF125, CXCL13, TUBB, UTRN, GZMA, MCM6, ENO1, PTTG1, CDT1, RRM2, ZHX2, HLA-DQB1, SLC2A3, ARIH1, SMC2, RGS1, TK1, DTL, LITAF, CMSS1, SESN3, FOXN3, BATF, GNLY, ACTG1, PFN1, RAPGEF2, HSPA1B, HLA-DRA, JUNB, ANKRD44, CDC20, ANKRD28, TYMS, AUTS2, CST7, STAM, HMGB2, NCAPH, SLC7A5, CD38, RNF19A, VIM, BRAF, GK, ARAP2, ADGRG1, ANXA1, LMNA, CKS1B, CD4, ALOX5AP, FBXW7, NR3C1, GTSE1, ZNF683, CD8B, H3C2, NKG7, ARID1B, CCL3L1, FBXO5, PRKCH, IQGAP2, LGALS1, MAML2, KLRD1
Column: JEM_20232094_TableS2.xlsx-coh4_56_log10fc_25_min_pct_0_1-Unnamed_0; JEM_20232094_TableS2.xlsx-coh4_56_log10fc_25_min_pct_0_1-gene

Genes (645): UBE2T, RRM1, PLIN2, GTSE1, CXCR4, ADGRG1, H2AC17, ENO1, TNFRSF9, PKM, PLEK, SLA, IPCEF1, NFKB1, KLF6, RTKN2, STAT1, CD28, TPI1, GNLY, PHTF2, PFN1, RANBP1, CD74, IL1R2, CD81, ACSL4, ERN1, ATM, BIRC5, RAP1GAP2, HMGN2, JAML, H2AX, TSC22D1, PTGER2, LIMD2, TYMP, SEC61G, PXN, SFMBT2, NCOA1, AOAH, SELL, TAGAP, FOXP3, TYMS, PRNP, CMSS1, NKG7, SMC1A, DAPP1, LRBA, CTSW, CISH, IVNS1ABP, KCNA3, CD27, LYAR, ANKRD28, RPL32, RPS14, NR4A1, BIN2, CYSLTR1, MYL12A, LGALS1, NUCB2, CHST11, FTH1, HCST, ZFAND5, TNFSF9, PRRG4, FCGR3A, RPS27, PECAM1, CENPU, DSTN, MT-ND2, FAAH2, IL21, ZBTB38, ACTB, ASPM, RAD21, RHBDD2, CHN1, TPX2, TNFRSF18, CLSPN, PDE4D, TMEM120B, CD300A, RIPOR2, PIK3R5, GSTP1, MAST4, NCK2, ITK, MT-ND3, STING1, ITGA1, H3C7, CD38, HLA-DMA, PRKCH, FAM3C, CXCL13, ATAD2, TYROBP, MFSD11, JUN, SPATS2L, CCL3L1, JPT1, RUNX3, CXCR6, RPL3, ATP1B3, SNX32, UBE2C, MT2A, CPM, GNG2, LGALS3, CD55, TANK, CCNB2, RAB27A, INPP4B, H3C2, HMGB2, KNL1, EPSTI1, GBP5, CSRNP1, PRDM1, ITGB1, PKMYT1, NCOA7, SH2D1A, CD44, SPON2, ICOS, HELLS, ANP32E, KLRG1, H3C4, IER2, B3GNT2, DENND2D, NR3C1, ENTPD1, MYADM, IL32, ASB2, IFNG, SESN1, TSC22D3, HLA-DRB1, PTPN6, CBLB, TIGIT, VIM, PBXIP1, MCM5, TESPA1, ALYREF, PTGDS, PARK7, IFNGR1, KIF23, TOP2A, IER5L, TGFBR3, LRRFIP1, HSPA6, CD4, PRC1, PYHIN1, ATG10, TTN, ZNRF2, SNAP47, ANLN, GZMB, SPOCK2, DUSP5, GZMA, RPL38, SH2D2A, FAM111B, TOX2, CCR6, UCP2, CX3CR1, TMPO, HLA-DPB1, TOB1, EMP3, H2AC13, CD58, DNAJC9, HLA-DRB5, CDKN1A, ZC3H12C, H2AZ1, CD69, FKBP5, FCRL6, MCUB, SPRY2, ATP8A1, MT-ND6, CKLF, MCM3, TMEM106C, COTL1, PDCD1, THEMIS, LEF1, SUB1, SRSF7, ARPC1B, MYBL2, H1-5, RYR2, KLRB1, NCF4, LDLRAD4, HLA-DPA1, CDK2AP2, CRTAM, LYST, HLF, SMS, TSHZ2, SAMD3, SIT1, H2AC12, H1-3, TNIK, CDCA8, LAYN, COL6A2, FKBP1A, P2RY8, CYTIP, TNFRSF25, SERTAD2, TRPS1, SNX9, RPS18, ZNF331, SLC9A9, CLEC2B, CTNNAL1, TUBB, CCNA2, CD52, IKZF2, CCND3, NMB, DNAJB4, PITPNC1, ARL6IP1, FLNA, EGR1, MBP, ANXA1, ZEB2, RANBP2, GAPDH, ASXL2, TP53INP1, IL2RA, APOBEC3G, ICA1, PTPN1, HLA-DRA, YWHAE, CCL5, NUDT1, AGPAT4, CORO1B, HSPB1, SERTAD1, FNDC3B, EFHD2, SIVA1, TMEM123, CCL20, FGFBP2, EOMES, AREG, RRM2, GADD45B, SMC2, ACP5, HLA-DQA1, ARID5B, HIPK2, ASAP1, PELI1, ITM2C, MCM7, PFKFB3, SLAMF1, SESN3, KIFC1, NEU1, IQGAP1, MYCBP2, CKAP2L, KIF15, GALM, GPR183, KIAA0319L, LMNB1, CD8B, TNFRSF4, TK1, ANKRD13A, MCTP2, PAM, DTL, NUF2, AURKB, RPS12, CMC1, TES, FBXO5, CENPF, GAS7, INPP5F, GZMM, ICAM2, VPS37B, BEST1, PPIA, RBPJ, CD226, FCRL3, DUT, IFITM2, ZWINT, CLDND1, ITGAE, CDT1, H3C10, DGKH, PPP1R15A, CEBPD, HNRNPLL, NAB1, ADRB2, GLUL, CCR7, BACH2, NLRP3, CENPE, AHR, DTHD1, NUSAP1, H2AC8, KDM6B, MCM4, IL7R, KLF3, LIMA1, CAPG, CSF1, ACTG1, NIBAN1, RORA, TRAF5, FOXO1, PMAIP1, ZEB1, UHRF1, PNRC1, SELPLG, HOOK2, TBCD, H2AC11, LMNA, CEMIP2, MATK, TAGLN2, CENPP, VCAM1, JUNB, PIM1, PCLAF, LTB, AGFG1, S100A10, IL18R1, DUSP2, LITAF, RPL34, CCL3, CCL4L2, SAT1, IGFBP4, EZH2, CDKN3, TAMALIN, STMN1, IER3, BICDL1, SYNGR2, RGS1, CCDC141, UGP2, SEPTIN6, NCAPH, CENPM, CH25H, TUBA1B, BAG3, FTL, CFL1, TXNIP, NCALD, RNF125, UST, SRGN, CRYBG1, LIMS1, GADD45A, H1-2, OASL, HLA-DQB1, RBMS1, KIF22, NUCKS1, BANP, HAVCR2, PRF1, VAV3, CRY1, SQSTM1, SIRPG, DUSP16, APMAP, PTPN14, FUT8, ZFP36, KLF2, SYTL3, H2BC11, PLCB1, C12orf75, HMOX1, MGAT4A, STAM, PTMS, XCL1, KIF11, TNFRSF1B, SRRT, RASGRP2, DDX39A, MKI67, CHST12, FANCI, NR4A2, KLRK1, IL4I1, ICAM1, ZNF683, CALM3, KLRD1, PDE3B, AHI1, ANP32B, FXYD2, BCL2L1, BTG1, MAD2L1, CST7, DOCK10, ENC1, RNF19A, ZC3H7A, SMARCAD1, TNF, DNMT1, TGFB1, RPLP2, CTSL, PLK1, PAG1, TOX, TUBA4A, LRRN3, TNFSF8, TNFAIP8, UBE2F, MAP1LC3A, H4C3, BATF, CD200R1, RAB11FIP1, AUTS2, ANXA5, PLAAT4, EML4, RHOB, NCAPG, CDC20, NAMPT, IRAG2, PLAC8, MAN1A2, IL6ST, CKS1B, ATXN1, FRMD4B, SAMSN1, GNA15, GBP2, BASP1, GZMH, AQP3, RAP1A, ESR2, FOSL2, CD82, IL12RB2, MT-CYB, FASLG, LAPTM5, CD8A, CD200, FLT3LG, S100A11, GK, TBC1D4, HPGD, CARD16, LHFPL6, PCNA, LAIR2, HJURP, DUSP4, ARL4C, CASK, RGCC, PBX4, ALOX5AP, TIFA, RGS2, TPT1, IGFLR1, ZNF10, MYBL1, ZYX, CTSC, CCNG2, PDE4B, IFIT2, DEK, LBH, RPL13, DLGAP1, TP53BP2, GFOD1, FOXP1, ITM2A, CYCS, ANAPC11, DLGAP5, FEN1, TTC39C, YPEL5, CAMK4, DNPH1, LAG3, S1PR5, CDC14A, H1-4, PTTG1, GLIPR1, CTLA4, GLA, C1orf21, ABI3, SAMHD1, LTA, LIG1, PARP8, STAT4, CD63, GZMK, ENO3, BHLHE40, SYNC, CDCA2, S100A4, NFKBIA, PHACTR2, EPHA4, CD83, CCR8, SLC2A3, PLCL1, ITGA4, DNAJA4, NSD2, CMTM7, NFKBIZ, HIVEP1, FXYD5, SMC4, FABP5, CD7, UQCRQ, FOSB, TCF7, PHLDA1, S100A6, PIM2, PRKCA, METRNL, HMGB1, CCL4, SGMS1, IRF4, SERPINH1, ZFP36L2, H2AC16, CD40LG, H2AZ2, ASF1B, CDK1, MCM2, IFITM1, QPRT, ID3, UPP1, AHNAK, RPL36A
Column: JEM_20232094_TableS2.xlsx-coh4_76_log10fc_25_min_pct_0_1-gene

Paper: PMC10986814
